Paper: PMC6487673
Source: Rummagene, which extracts columns of genes from supplementary tables. Genes are given as human symbols even where the study used another organism, and not in the table's order.

Column: medscimonit-25-2896.nxml--mRNA
Caption: in Figures 1 and 2. The ten main differentially expressed genes are shown in **Table 1**  Differentially expressed genes (DEGs) in metastatic melanomamRNA nameUpC7CR1LIFRSFTPBTNFSF11ADAMTSL3SHISA3NRKSFRP4PIK3CGDownCNFNTGM1S100A9ASPRV1CYSRT1S100A8CSTALYPD3C19orf33S100A2
Genes (20): ADAMTSL3, ASPRV1, C19orf33, C7, CNFN, CR1, CSTA, CYSRT1, LIFR, LYPD3, NRK, PIK3CG, S100A2, S100A8, S100A9, SFRP4, SFTPB, SHISA3, TGM1, TNFSF11
